Paper: PMC9398938
Gene lists read by software from the paper's tables and supplementary files (Rummagene). Names were converted to human gene symbols, whatever the organism studied; row order is not kept.

Column: CPT-112-540-s003.xlsx-Table_S3-Table_S3_List_of_recent_SLC_transporters_that_were_deorphaned
Caption: transporters with various metabolites, which were subsequently tested as substrates of the transporters (Table **S3**)  Table S3  Click here for additional data file
Genes (11): SLC22A24 MFSD12 SLC22A14 SLC22A15 SLC16A11 SLC25A51 SLC16A13 CCL21 SLC2A14 SLC10A7 SLC16A9

Column: CPT-112-540.nxml--Transporter
Caption: measured in electronic health records include bilirubin for OATP1B1 and creatinine for OCT2/MATE1 (Table **4**)  Potential biomarkers commonly reported in EHRs that could be used for study of transporter‐mediated drug–drug interactionsBCRPOATP1B1OATP1B3OCT1aOCT2MATE1OAT1OAT3
Genes (5): SLC22A8 SLCO1B1 ABCG2 SLC47A1 SLCO1B3

Column: CPT-112-540-s004.xlsx-Table_S2-Unnamed_2
Caption: variants. Other references to crystal structures of human ABC transporters are available in Table **S2**  Table S2  Click here for additional data file
Genes (19): TAP2 ABCB6 ABCB11 ABCB10 ABCF1 ABCC3 ABCC12 ABCC8 ABCB9 ABCC4 ABCC5 ABCD1 ABCA4 ABCB8 ABCA2 TAP1 CFTR ABCB7 ABCB4

Column: CPT-112-540-s005.xlsx-Table_S1-Table_S1_Human_SLC_family_membrane_protein_structure
Caption: structures for 25 new human SLC transporters have been published to our knowledge (Table **S1**)  Table S1  Click here for additional data file
Genes (25): SLC40A1 SLC7A5 SLC12A2 SLC16A7 SLC6A9 SLC15A1 SLC12A6 SLC1A1 SLC12A5 SLC75A1 SLC16A1 SLC29A1 SLC1A3 SLC6A19 SLC1A5 SLC2A1 SLC4A4 SLC1A2 SLC7A9 SLC12A7 SLC28A3 SLC15A2 SLC30A8 SLC13A5 SLC26A9
